Paper: PMC6517558
Source: Rummagene, which extracts columns of genes from supplementary tables. Genes are given as human symbols even where the study used another organism, and not in the table's order.

Column: fgene-10-00434.nxml--Gene
Caption: in 5 of the 101 tested autism-linked genes: AUTS2, NHS, NSD1, SLC9A9, and VPS13B (**Table 3**)  Genes with an unexpectedly high number of rare variantsAUTS2NHSNSD1SLC9A9VPS13B
Genes (9): AUTS2, FMR1, RELN, DMD, CHD7, SPAST, SCN1A, PTPN11, MECP2

Column: fgene-10-00434.nxml--Genes
Caption: in 5 of the 101 tested autism-linked genes: AUTS2, NHS, NSD1, SLC9A9, and VPS13B (**Table 3**)  Genes with an unexpectedly high number of rare variantsAUTS2NHSNSD1SLC9A9VPS13B
Genes (5): AUTS2, VPS13B, NSD1, SLC9A9, NHS

Column: Table_1.docx-0-Unnamed_0
Caption: nonsense, frameshift INDEL, and non-frameshift INDEL in all the investigated genes is provided as **Supplementary Table S1**  Number of variants in the investigated genes. Table summarizes the number of different variant types, detected in the investigated genes. Table only includes rare variants, as defined in the Section “Materials and Methods.” n/a, not applicable. Next generation sequencing is not suitable for detection of repeat expansion events. Repeat expansions were only investigated in the FMR1 gene, in order to diagnose Fragile-X patients  Click here for additional data file
Genes (100): KATNAL2, SATB2, SLC9A6, RBFOX1, CHD8, FMR1, ZNHIT6, SCN1A, KDM5C, MBD5, ZEB2, PNKP, SMC1A, DHCR7, SMG6, ANKRD11, SCN2A, PIP5K1B, CHD7, HPRT1, CASK, FOXG1, FOLR1, MID1, MEF2C, SPAST, CACNA1C, CDKL5, VPS13B, RPL10, PQBP1, SNRPN, L1CAM, GRIN2B, DOCK4, NLGN4X, NHS, TSC1, EHMT1, IMMP2L, MED12, SHANK3, GRPR, NEGR1, NLGN3, BDNF, MET, AP1S2, HOXA1, AVPR1A, PON3, KIRREL3, SLC6A4, PTCHD1, LAMC3, CREBBP, SLC9A9, GABRB3, CNTNAP2, OPHN1, FOXP2, GNA14, AUTS2, DMD, PCDH9, TCF4, SOX5, NSD1, BRAF, CNTNAP5, LDLRAD4, PTEN, ATRX, MECP2, PDE10A, GABRG1, ZNF507, NIPBL, KLHL3, SHANK2, ARX, STK3, DPP6, ZNF804A, RELN, NRXN1, RAI1, DPP10, PCDH19, PTPN11, PAFAH1B1, FOXP1, TSC2, RAB39B, KCTD13, DLGAP2, NTNG1, ST7, PHF6, UBE3A
